Paper: PMC9653624
Gene lists read by software from the paper's tables and supplementary files (Rummagene). Names were converted to human gene symbols, whatever the organism studied; row order is not kept.

Column: molecules-27-07495.nxml--Peak_No
Caption: Table 1 and **Table 2**  Identification and quantification of the different compounds present in A. vulneraria flower extract using HPLC-MSTheoretical (m/z)F1F2F3F4F5F6F7F8F9F10F11F12F13F14F15
Genes (10): ATP5PF F10 F11 F12 F2 F3 F5 F7 F8 F9
